Source: Rummagene, which extracts columns of genes from supplementary tables. Genes are given as human symbols even where the study used another organism, and not in the table's order.

Genes (16): AIMP1, APEX1, BDNF, CRABP2, CXCR4, DDB1, DSC3, DSG2, FLT4, GAPDH, MARCKSL1, QSOX1, S1PR1, TCEAL1, VEGFC, WDR1
Column: MOL2-16-2672-s004.xls-Hoja1-Supplemental_Table_S1a_Primary_and_secondary_antibodies_and_their_optimized_dilutions_used_in_the_study
Caption: MA, USA. A total of five different antibodies at optimized dilutions were used (Table **S1**)  Table S1. Antibodies and primers used for experimental work  Click here for additional data file

Genes (43): ADGRG6, APEX1, AR, ATP5PB, CAPZB, CDH3, COL6A1, COPS8, CRABP2, CXCR4, DDB1, DSC3, DSG2, EIF3I, FGF23, FZD6, GLO1, GRN, IL17RD, IL20, LAMC2, LCN1, LDHB, LGALS1, LGALS3BP, LRRFIP1, MARCKSL1, MCAM, MSN, PDCD6IP, PFAS, PTPRF, PVR, PYGL, QSOX1, RBM3, RPA1, SRI, TIMP2, TLN1, TUBB4B, VDAC1, WDR1
Column: MOL2-16-2672.nxml--Unnamed_0
Caption: and growth factors analyzed, we observed a differential expression in both biological replicates for **1**  Proteins differentially regulated by ∆Np73 identified by antibody microarrays and SILAC in the secretome of HCT116 CRC cells with at least 1.5‐fold change variationAntibody microarrayFZD6FLT4 (VEGFR3)IL17RDMMP‐20IL20GRNLCN1FGF23CXCR4EMAP‐II (AIMP1)ARS1PR1 (EDG‐1)IL‐36R (IL‐1Rrp2)Secretome SILACLDHBCOPS8DSC3LAMC2GLO1APEX1MSNSRIDDB1PYGLPFASMARCKSL1Aspartate aminotransferaseDSG2ATP5F1LGALS3BPTIMP2VDAC1EIF3ICDH3CAPZBPDCD6IPPTPRFLGALS1CRABP2LRRFIP1COL6A1PVRWDR1TLN1RPA1TUBB4BGPR126QSOX1RBM3MUC18

Paper: PMC9298678
